Gene lists read by software from the paper's tables and supplementary files (Rummagene). Names were converted to human gene symbols, whatever the organism studied; row order is not kept.

Genes (7): B2M BCL2 BDNF GAPDH SLC19A2 SLC2A1 SLC2A3
Column: cn4c00113.nxml-Table_2-gene

Paper: PMC11342302
